Gene lists read by software from the paper's tables and supplementary files (Rummagene). Names were converted to human gene symbols, whatever the organism studied; row order is not kept.

Genes (45): LY6D KRT14 TRIM29 DIO2 COL6A3 FCAMR SLC1A2 DCN PITX1 S100A9 SERPINE2 COL1A2 BGN PERP G0S2 MATN2 KRT5 MGP ALPK2 IL1R2 CR1 MYL9 S100A7 S100A2 CCL20 COL3A1 PAPPA TMEM150C RGS5 TAGLN CPE COL1A1 CD200 DPT DSG3 SLCO2B1 S1PR3 CR2 SRGN RGS9 CCL19 FXYD3 BCL2A1 SFN LUM
Column: ACEL-25-e70766-s002.xlsx-FDC_FRC_MRC_genes-FRC_MRC_and_FDC-associated_genes_from_Heesters_JEM_2021_expression_in_log2_RPM

Genes (44): MGP S100A2 LUM CCL20 PITX1 S1PR3 RGS5 CPE CR2 ALPK2 CR1 MATN2 DSG3 IL1R2 SLCO2B1 RGS9 SERPINE2 MYL9 KRT14 TRIM29 DCN S100A7 COL6A3 TAGLN LY6D SFN COL1A2 FCAMR DIO2 BGN COL3A1 PERP DPT BCL2A1 TMEM150C FXYD3 KRT5 SLC1A2 CCL19 S100A9 SRGN PAPPA G0S2 COL1A1
Column: ACEL-25-e70766-s002.xlsx-FDC_FRC_MRC_genes-Unnamed_1

Genes (153): PLTP LY6S REG3G HSP90AA1 PTPN22 CYP2E1 EN2 ZFP36L2 MAOB IFRD1 CDON UGT1A1 NR4A3 MYMK LOX JCHAIN NFKBIZ UGT1A8 DPT BRINP3 EGR3 AR ADH1A UGT1A10 BLNK SQOR ITIH4 LUM NGF ADGRD1 TREM2 CAMTA2 CRELD1 CMBL MAFB KLF2 CLEC9A IL6 CCL8 CALHM6 TMEFF2 F3 PLA2G2D CPED1 ADAMTS1 ATP1A2 SLCO2A1 LMO2 ALDH1A1 LEPR CBX7 TNFSF13B CXCL12 FGF7 ABCG1 NXPH1 GAS2 FGF10 INMT UGT1A5 SPON1 EMB HSD11B1 DNAJB1 GSTA3 RGS5 DAPK1 CILP DPEP1 GAS6 HNMT OLFML2B AHR AEBP1 BAG3 ARHGAP15 BTG2 HSPA1B ASPG HFE SOWAHC ADGRB3 NT5DC2 TMEM100 SORL1 CHRM3 SCARA5 SNED1 EFEMP1 MEF2C IFT172 LRP1 CCL11 GNGT2 SLC35F2 STAR PRKG2 CCBE1 GDF10 C7 VSIG1 CYGB JAM2 CYTH3 ERRFI1 ADGRA1 CXCL14 ANO1 COQ10B PLXDC2 STC1 SLC43A3 THBS2 LYZL4 ATOSA CTSS P2RX4 MMP3 APOD OAF PTGS2 CYSLTR2 CD74 THRB MITF THSD7A PHLDA1 FIGN ATF3 KDM6B IL15RA UGT1A9 FOSB NR1H3 QPCT LTBP1 PRSS23 PIEZO2 CXCL1 CDC73 GSN MYO3B BCL2L15 CRELD2 CLEC11A OTULINL LTC4S STAB1 TAF1 HSPA1A ANGPT1 ALKAL2 PRUNE2
Column: ACEL-25-e70766-s002.xlsx-Venn_diagramme-Unnamed_1

Genes (477): PSG7 MAP1LC3B CCNO GCH1 ZNF554 AGBL2 MAST4 RAB27B H2BC4 SHC4 NIPAL1 HSD11B1 CMPK2 CYFIP2 CCDC88B BST2 CCDC146 COL17A1 RETREG1 H2AC6 SESN3 ADPRHL1 KLF8 SLC12A7 DHX58 LEKR1 DUSP4 OSGIN1 TRIM55 NAP1L2 AP1G2 HSPA6 SALL4 C1QTNF1 HERC6 MAST1 PRKAA2 ALOXE3 HSPBAP1 TRIM73 SYTL3 PGAM2 IL6R SLC16A6 SPI1 AOC2 COLQ IFI44 SCG2 ZFHX2 IL13RA2 BHLHE40 KCNU1 ADAM22 TSGA10 CDKN1C SERPINB7 PPP1R15A CCND2 GBP5 RIPOR3 TP53INP1 PLA2G6 HDAC9 TSPAN13 CORO2B ZNF165 SLC6A15 IFITM10 LRRC56 PSG8 ATF3 ADHFE1 LRRC4 CDA LAMA1 PLS1 ROBO4 HES1 BFSP1 FOSB RAB39B CA13 SYT1 OAS1 GK GATA3 TCP11L2 TMEM154 C11orf91 EFR3B PLA2G4C H2AC15 OLFM2 ZNF311 GADD45A CXCL2 FILIP1 RUNDC3B HKDC1 SERPINB9 NFKBIE XDH MCC CREBRF MMRN2 OSBP2 GLS2 UPP1 SERPINB2 BATF2 FAM241B ZNF222 TRIM22 PRELP UNC5B PDE8B NFATC2 HLA-B H1-2 CLU LCE2A KLHL24 HES7 KCNC3 IFI27 SPMIP1 UNC13D TNFAIP6 TFPI2 SEPTIN3 RIGI CAPN3 DEDD2 CD74 EDA2R SESN2 LURAP1L IFI6 TMEM132B ISG15 CFAP53 HERC5 CXCL6 TIMP1 DMKN MYO15B CGNL1 USP2 DGAT2 ICAM1 SPATA31H1 ZNF844 H3C6 MYO1F ARHGEF3 KDM7A ZNF763 HSPB8 BIRC3 PLXNC1 ISG20 MMP3 GUCA1B SCN1A H3C10 LGALS9 DNAH6 TECTB CFAP251 CSF1R SH3BGRL2 CCDC30 CA8 PTPN22 MAPK13 IFI44L PMAIP1 SH3BGR TMEM265 TNFSF9 ABCA1 H2AC8 MAB21L3 GSAP DUSP5 CACNA1G H2BC6 PSG3 RAB9B SCAND3 ACER2 CSRNP1 RSAD2 RTL9 STXBP2 ATP2A3 RASD1 SATB1 KCNK15 PLEKHH2 ARVCF CFAP57 SRGAP3 ANK2 MYO16 FOLR3 TRAF1 IRF7 RGCC HOMER1 ADAM11 RAB38 CCDC184 FGD4 WHRN PHACTR1 SYT7 PRKG2 SAT1 HBEGF PTPRU SAMD9 SPTBN2 TMEM86A GPX3 NR4A3 H2BC12 TSLP OASL LRRC7 PDE4C RRM2B KCNK1 AZIN2 SUSD4 KRT34 ANKRD1 NOTCH3 CARNS1 FAM227A TRIM36 GRIN2A NR4A2 PRKCH CDCP1 ULBP1 SAMD12 KIAA1671 IL11 ALPL VWCE ZNF540 WDR97 MAFB ADAMTS13 MX1 STAT4 LRRC17 BHLHE41 ZNF425 MPZ ODAD1 LMNTD2 STYK1 SPINT2 MAFF CXCL1 KLF4 CDKN2B EPSTI1 KALRN NANOS1 TMEM225B MYEOV H2BC15 NOX5 FTCD SP6 IQCN SORBS1 PRAG1 MAK USP6 AKR1C2 ZNF208 EML6 PTPRR SCN4B CILP2 RFPL4A MX2 PRR29 FHAD1 PER1 DLG2 C11orf96 ABCA3 SYP CACNA2D3 IFITM1 DDIT3 TNFAIP3 ZNF460 SACK1H JAG1 C9orf72 KCNJ2 KRT33B NR6A1 CREB5 RRAD TM4SF1 KRTAP1-5 H2AC25 OR6F1 CASS4 SEZ6L2 DYNLT4 DUSP6 PLCXD2 CTSS CFH MCTP1 TRIB3 DNAH17 DNAH10 WFDC3 PHKA1 LSMEM1 CFAP58 CELF6 OAS2 CNGA3 LRRC37A3 ACSM5 YPEL4 ABCA6 MAPT MYO5B MYLIP PPP1R1C NRCAM ITPR1 TMEM217 TMEM63C H3C4 BCL2L11 MAPK8IP2 ANKRD24 TCF21 CFB IL33 MMP12 KRTAP2-3 H2AC17 EEF1A2 ESM1 SDCBP2 H2AC11 ARHGAP27 TECTA H2BC8 PPP1R3C SAMD3 FNBP1L NEB NTNG2 FBXL13 CCL26 OBSCN PGF SCN11A COL24A1 CXCL8 C3 LY96 C1orf226 KLF15 KDM6B PPM1L CCDC69 GDF15 TM7SF2 ESR1 H2BC5 CLDN1 SLC16A4 HLA-G SRCIN1 TYW1B TINCR LRATD1 SPTBN5 CPA3 IL6 ERN1 GEM HELZ2 LIF TSPYL2 RTP4 IFIH1 ZNF793 H2BC11 SORL1 GPR37L1 STOX2 SLC6A17 MUSK CPA4 IL3RA LAMC2 CUBN ACSL5 SCG5 SPRED3 H2BC21 IQGAP2 CHD7 RYR3 SNAPC1 CYP1A1 MDGA1 GLDN KBTBD8 LPAR6 CARD14 SLC7A7 EPGN PLB1 ASIC3 ARRDC4 ZNF697 CFAP70 LIPC TSC22D1 PNRC1 CD163L1 RAB11FIP4 FBXW10B GUCY1A2 KCNS1 PRSS3 TRANK1 IFIT1 GRHL1 CXCL3 LAMA2 FLG H4C8 RORA BMP2 BAMBI XAF1 BEX4 FDXR ALS2CL PSG6 TMEM35A ARC ELOVL3 WDR17 TMEM229B FGF18 STC1 LRATD2 CDKN1A COL11A2 TENT5C KIAA1217 FAM180A MYH15 ZNF578 GIPR COXFA4L3 MAP7
Column: ACEL-25-e70766-s002.xlsx-Venn_diagramme-Unnamed_2

Genes (174): YIPF5 VCL HYKK ULK3 LBH TMED5 RND3 STK17B PSME4 ZBTB32 EPHX4 ZWINT RPGRIP1L AKAP1 LRRC26 MADCAM1 TSPAN7 CKAP2L POLD1 LPO TIMM23 CCR7 HECW2 TEK NFU1 HOPX TMEM25 SERPINB8 GJA1 SCD5 SGPP1 RBBP8 EGFL7 SPATA13 SUCLA2 ROGDI HOXC10 SLC38A2 PLB1 GFER ABCB10 RAB21 HSPE1 HVCN1 ISCU UBE2Q2 REEP1 MOSPD1 CARF TSPAN31 APOA4 TMEM59 ITGAV MPC1 SEMA6D ERP44 RAB29 PTHLH TMCC1 TMEM37 SLC33A1 AARD DNAJC12 SLC4A8 SMAGP TSPAN3 CYBA B3GNT5 USP6NL DBI APBB2 BDKRB1 TM2D2 CDK4 PRR11 ATP6V0E1 FANCB ST6GALNAC2 PGM2 TRIQK ALCAM MGARP NDFIP2 IFITM10 CENPF FCGR2B BIN3 TNFRSF21 ZBED4 ATP11B CDCA2 TM2D3 TMBIM6 MDK SDHAF1 IL10RA KLHDC8A METRNL TMEM17 MAF CD63 KIF23 GPR160 SLC25A53 SELL GPX8 LRRC9 GORASP2 UNC50 STAM2 MSMO1 SSR2 CD83 CD200 NOSTRIN TCTN1 NDC80 CTSH TRNAU1AP XRCC2 SLC1A3 H2AZ1 JOSD1 ARMCX5 PIGM ESAM OTUD3 ZMYND15 ARPC5 CPEB2 TTPA IDH3A TANK PRDM15 PLA1A TMEM18 DUSP3 TRIM38 YBX1 CFP ARSB PECAM1 PPME1 SVEP1 POGLUT1 EMC7 ORMDL2 HDHD2 NNAT ARPC2 DIXDC1 PLAUR ADAM23 KIDINS220 SAMD15 AP3M1 SGCG WNT5A FLYWCH2 SUB1 SELENOK TMSB4X LY96 PHYHIPL TSPAN13 TIMM17A GABRD CD276 AGPAT5 FAM13C TMED10 PTN SAP30 CD320
Column: ACEL-25-e70766-s002.xlsx-Venn_diagramme-Unnamed_4

Genes (65): THBS4 FAM107B TMEM35A PAMR1 PCP4L1 ACTA2 KPNA2 TPM1 HS6ST2 IRF7 PAQR5 ARB2A STMN1 CNN3 FMOD CDKAL1 IL13RA2 MFAP2 STAU2 CASP12 FHL5 CNTN4 TNN TPM2 PRKAR2B LY6H TMEM47 CCDC86 COL28A1 LRRC75A CTPS1 STC2 FASTKD2 ST7L CDKN1C PAK3 ANXA1 TMEM98 SERPINA10 ZC4H2 LRCH2 COL12A1 TPM4 RNF41 DOC2B TEX30 P3H2 FBLIM1 PCDHAC2 RGN SCUBE2 PDLIM2 RSU1 MYL9 ARMCX6 IGFBP2 IFITM1 GSTM1 AQP1 ECSCR LIFR TAGLN TAX1BP3 S100A10 NCALD
Column: ACEL-25-e70766-s002.xlsx-Venn_diagramme-Unnamed_5

Genes (179): NEURL1B DIAPH3 CDCA3 KIF18B TROAP GINS2 IQGAP3 PTX3 COL4A2 HJURP NUSAP1 RAD54L NCAPG ADAM12 CCNB1 FZD7 KIFC1 NEIL3 PKMYT1 CCDC85A NSD2 CENPM KIF20B CENPH PRKCA COL5A1 NDC80 RRM2 CCNF MELK TRIP13 PLK4 CDC20 PHF19 TGFBI ADAMTS2 KIF14 GINS1 CEP55 CRIM1 BUB1B-PAK6 IGFBP5 HMMR RACGAP1 PIF1 MCM10 MKI67 TK1 NRM PSRC1 CIT SPAG5 KNSTRN TPX2 KNL1 CDKN2C CLDN11 FBXO5 NCAPD2 PBK KIF20A CENPF HMGB2 TOX FRMD3 FBN2 TMPO CDK1 PIMREG LMNB1 AURKB SACK1D NEGR1 CCNA2 RAD51 SULF1 STAG1 MCM5 CHRM2 FAF1 FBLN5 MBOAT1 INCENP ERCC6L SLIT3 NUF2 ID3 MMS22L KIF23 PRRX2 SCARA3 NEK2 NCAPG2 KIF11 PCLAF BIRC5 COL1A1 TOP2A ASPM UHRF1 FZD2 TACC3 DLGAP5 DEPDC1 ZWINT DEPDC1B CEMIP TYMS BUB1 OXTR SMAD6 SKA1 CDC45 TTK KIF15 ZNF367 ELN UBE2C GYG2 KIF4A ANLN LMNB2 SHCBP1 PLK1 MYBL2 H2AC20 CCBE1 ARHGAP11A CDT1 MXRA5 DHFR RBL1 SPC24 POC1A CDCA8 SKA3 FGF5 WNT5B ID1 CENPI CENPA CKAP2L SERTAD4 NCAPH SPC25 MAMSTR TCF19 TPM1 ST8SIA2 PTTG1 GTSE1 LRRC15 GREM2 FSIP1 FAM20C THBS1 HAPLN1 FOXM1 NXN CKAP2 BUB1B KIF2C WDR76 FANCD2 PRC1 OIP5 KPNA2 CENPE CDH18 CXCL12 TNFRSF11B CDCA7 ATOH8 SAPCD2 PRR11 FANCD2OS CCNB2 CDKN3 AURKA
Column: ACEL-25-e70766-s002.xlsx-Venn_diagramme-Unnamed_6

Paper: PMC13673512
